Source: Rummagene, which extracts columns of genes from supplementary tables. Genes are given as human symbols even where the study used another organism, and not in the table's order.

Genes (5): CYBB NOX1 NOX3 NOX4 NOX5
Column: main.nxml-Table_1-NOX_isoforms

Paper: PMC10848036
